Source: Rummagene, which extracts columns of genes from supplementary tables. Genes are given as human symbols even where the study used another organism, and not in the table's order.

Genes (51): EML6 FCRL5 FKBP11 GREM1 GPR87 CXCL14 KRT15 HS6ST2 LAX1 MMP7 S100A2 FAM20B RALGPS2 SERPINB5 DNAAF1 KRT5 KRT6A MMP1 TP63 KRT17 PLPP5 TENT5C PROM2 TMPRSS4 AIM2 FAT2 TNFRSF17 PDK1 UGT1A1 POU2AF1 AMPD1 DERL3 ADAM28 DSC3 DST SLAMF7 TCN1 RASSF6 COL7A1 DSG3 IGL PIM2 LY6D KCNN3 SPP1 CLCA2 CYP27C1 CLDN1 PTPRZ1 PNOC CD27
Column: 1755-1536-5-17-S1.docx-0-Gene_Symbol
Caption: hundred and forty genes with a signal log ratio (SLR) cutoff of at least **1**  Additional file 1Table S1. One hundred and forty genes with signal log ratio over 1 were overexpressed in lung tissues with fibrotic lesions versus tissues with emphysematous lesions  Click here for file

Genes (97): CYP3A5 ANXA3 HECW2 TSPAN12 GRIA1 ACVRL1 CDH5 COL4A3 CARD16 CLEC3B SH3GL2 RTKN2 EPB41L5 PEBP4 RAMP2 HYAL1 FGFBP2 LMO7 IFIT3 RXFP1 CA4 DISP1 EMP2 SLC6A4 PCDH12 CCDC85A OTULINL MCEMP1 KANK4 CAVIN2 MYRF SLC39A8 SLC1A1 SPOCK2 FGG HPGD CALCRL ARHGEF26 LIFR VIPR1 CLIC3 FCN3 PLA2G1B GPM6A ABCA3 HPCAL1 IDO1 FIBIN CA2 TMEM100 BTNL9 MSR1 VSIG4 CLIC5 EDNRB AFF3 PTPN21 FRAS1 GLDN ROBO4 AGER ADRB1 CAV2 EDN1 SLCO2A1 NPR3 SERTM1 FABP4 MAP2 HHIP TNNC1 CCL23 CPB2 RBP4 STXBP6 SLC14A1 ACADL HSD17B6 PLLP UPK3B SEMA3G SMAD6 SPTBN1 EPAS1 PCOLCE2 PTPRB VEGFD VGLL3 PLA1A CLDN18 NCKAP5 IFIT2 LRRN3 CDKN2B MME SOSTDC1 SSTR1
Column: 1755-1536-5-17-S2.docx-0-Gene_Symbol
Caption: Additional file 2Table S2. One hundred and forty eight genes with signal log ratio less than 1 were overexpressed in lung tissues with emphysematous lesions versus tissues with fibrotic lesions  Click here for file

Paper: PMC3541270
